Gene lists read by software from the paper's tables and supplementary files (Rummagene). Names were converted to human gene symbols, whatever the organism studied; row order is not kept.

Genes (25): AR ATF2 CARM1 CUL1 EIF6 FGFR2 FOXO3 GLI3 GMNN GSK3B HDAC1 HRAS HSP90AB1 MAPK1 MTOR NF2 PRKRA PTEN PTK2 RARB SMAD2 SMAD3 SNCA TP63 TULP3
Column: gky1044.nxml--Gene_names
Caption: of Translocatome we assessed the first 40 proteins with the highest TES values. Table **2**  List of the first 25 proteins having the highest Translocation Evidence ScorePTENNF2TULP3PTK2SNCAFOXO3GMNNFGFR2ATF2MTORMAPK1GSK3BPRKRAGLI3HRASEIF6ARSMAD3HDAC1SMAD2CARM1TP63HSP90AB1CUL1RARB

Paper: PMC6324082
